Paper: PMC5797797
Source: Rummagene, which extracts columns of genes from supplementary tables. Genes are given as human symbols even where the study used another organism, and not in the table's order.

Column: fimmu-08-02014.nxml--Marker
Caption: Antibodies used are listed in Table **1**  List of antibodies used for phenotypic characterization and sorting by flow cytometry2B4BTLAJ168-540CD103CD122CD124CD127CD137CD14CD154CD160CD19CD197CD1cCD25M-A251CD27M-T271CD28CD297 PD1CD3SK7CD38CD39CD4259D/C7CD45RACD45RCCD45ROCD56CD62LCD69CD71CD8RPA-T8CTLA4Foxp3GITRGP49GZM B D48HLA DRICOSIFNgIL10IL17AIL2IL34LAG3Nrp1PD1PerforinTbetTGFb1TIM3
Genes (30): BTLA CCR7 CD14 CD160 CD19 CD27 CD28 CD38 CD4 CD40LG CD69 CD8A CTLA4 ENTPD1 HAVCR2 ICOS IL10 IL17A IL2 IL2RB IL34 IL4R IL7R ITGAE LAG3 NCAM1 SELL TFRC TNFRSF18 TNFRSF9
